Paper: PMC4482623 (part 11 of 41)
Source: Rummagene, which extracts columns of genes from supplementary tables. Genes are given as human symbols even where the study used another organism, and not in the table's order.

Column: pone.0130743.s008.xls-Top_20-Unnamed_9
Genes (1274): ABCE1 ABCF2 ABI1 ABL1 ACTB ACTC1 ACTG1 ACTL6A ACTN1 ACTN2 ACTN4 ACTR10 ACTR1A ACTR1B ACVR1 ADCY5 ADD1 AGO2 AGRN AHI1 AHNAK AIFM1 AKAP12 AKAP8 AKT1 ALB ALDOA ALX4 ALYREF ANAPC1 ANAPC10 ANAPC13 ANAPC16 ANAPC2 ANAPC4 ANAPC5 ANAPC7 ANP32B ANP32E ANXA2 AP1B1 AP2A1 AP2A2 AP2B1 AP2M1 AP3D1 APC APEX1 APH1A APH1B APP AR ARF3 ARHGAP1 ARHGAP32 ARHGDIA ARHGEF2 ARHGEF6 ARHGEF7 ARID1A ARID1B ASAP1 ASH2L ATAD3A ATF2 ATF4 ATF7IP ATM ATP1A1 ATP5F1A ATP5F1B ATP5F1C ATP6V1A ATXN2 ATXN3 AURKA AURKB AXIN1 AXIN2 BACH1 BAG1 BAP1 BARX2 BAX BCL10 BCL2 BCL2L1 BCL2L11 BCL6 BCL7B BCLAF1 BCOR BCR BICDL1 BICDL2 BIN1 BIRC2 BIRC3 BMAL1 BMI1 BMPR1B BMPR2 BPTF BRCA1 BRD7 BTK BTRC BUB1 BUB1B BUD13 C1QBP CACYBP CALM1 CALR CALU CANX CAPZA1 CAPZA2 CAPZB CARM1 CASK CASP3 CASP7 CASP8 CATSPER1 CAV1 CAV3 CBL CBLB CBX1 CBX2 CBX3 CBX5 CBX7 CBX8 CCAR1 CCDC15 CCNA1 CCNA2 CCNB1 CCNB1IP1 CCND1 CCND3 CCNE1 CCNG1 CCT2 CCT3 CCT4 CCT5 CCT6A CCT7 CCT8 CD2AP CD40 CDC16 CDC20 CDC23 CDC26 CDC27 CDC37 CDC42 CDC5L CDC73 CDCA5 CDCA8 CDH1 CDH2 CDK1 CDK2 CDK4 CDK5 CDK6 CDK9 CDKN1A CDKN1B CDKN2A CDX2 CEBPA CEBPB CEBPD CEP152 CEP170 CEP290 CEP350 CEP55 CEP72 CEP76 CERS2 CFL1 CFLAR CFTR CHCHD3 CHD4 CHD5 CHORDC1 CHUK CIITA CISH CIT CITED2 CITED4 CKAP5 CLOCK CLP1 CLTC CNOT1 CNOT3 COL1A1 COL5A1 COP1 COPA COPS2 COPS3 COPS4 COPS5 COPS6 COPS8 CORO1C CPNE1 CPNE2 CPNE4 CREB1 CREB3L4 CREBBP CRK CRKL CRNKL1 CRY1 CRY2 CRYAB CSDE1 CSF1R CSK CSNK1A1 CSNK1E CSNK2A1 CTBP1 CTBP2 CTCF CTNNA1 CTNNB1 CTNND1 CTR9 CTTN CUL1 CUL2 CUL3 CUL4A CUL5 CUL7 CYLD DAB1 DAB2 DAG1 DAP3 DARS1 DAXX DBP DCTN1 DCTN2 DCTN3 DCTN4 DCX DDB1 DDX1 DDX17 DDX21 DDX39B DDX41 DDX5 DGKZ DHX15 DHX9 DKK1 DLG1 DLG3 DLG4 DLL1 DLX1 DLX5 DMAP1 DMD DMRT2 DMRTC2 DNAJA1 DNAJB6 DNM1 DNM2 DNMT1 DNMT3A DNMT3B DNMT3L DOCK2 DOK1 DOK2 DPF2 DPYSL2 DSN1 DTL DVL1 DVL2 DVL3 DYNC1H1 DYNC1I1 DYNC1I2 DYNLL1 E2F1 E2F6 EDC4 EED EEF1A1 EEF1A2 EEF1B2 EEF1D EEF1G EEF2 EGFR EGR1 EGR2 EHMT1 EHMT2 EIF2S2 EIF3A EIF3I EIF3L EIF4A1 EIF4E ELOB ELOC EMX1 ENAH ENO1 EP300 EP400 EPC1 EPRS1 EPS15 EPS15L1 ERBB2 ERCC3 ERCC6L ERCC8 ERH ESR1 ESRRA ESRRB EWSR1 EYA1 EZH1 EZH2 FADD FANCC FANCD2 FAS FASN FBXO3 FBXO32 FBXW7 FCHO2 FHL2 FLNA FLOT1 FOLR1 FOS FOXH1 FOXP1 FOXP3 FUS FYN FZR1 GAB1 GAB2 GADD45A GADD45B GAPDH GATA1 GATA4 GATA6 GATAD2A GATAD2B GFI1B GIT1 GJA1 GLI1 GLI2 GLI3 GMEB2 GMNN GNAI1 GNAI2 GNAI3 GNAO1 GNAS GNB1 GNB2 GNL3 GORASP1 GPS1 GRAP2 GRB2 GRIA1 GRIA2 GRIN1 GRIN2A GRIN2B GRIP1 GRK2 GRM1 GSK3A GSK3B GTF2A1 GTF2A1L GTF2B GTF2E1 GTF2E2 GTF3C1 GTPBP4 GZMB H1-1 H1-2 H1-4 H2AC20 H2AX H3-3A H4C16 HAND1 HAND2 HAUS1 HAUS3 HAUS4 HAUS6 HAUS8 HCFC1 HDAC1 HDAC2 HDAC3 HDAC4 HDAC5 HDAC6 HDAC9 HHEX HIF1A HIPK2 HIRA HMGA1 HMGA2 HNF1A HNRNPA0 HNRNPA1 HNRNPAB HNRNPD HNRNPF HNRNPH1 HNRNPH2 HNRNPK HNRNPM HNRNPU HOMER1 HOMER2 HOMER3 HOXA1 HOXA10 HOXA11 HOXA2 HOXA9 HOXB8 HOXC12 HOXD12 HOXD13 HSD17B12 HSP90AA1 HSP90AB1 HSP90B1 HSPA1B HSPA2 HSPA4 HSPA5 HSPA8 HSPA9 HSPB1 HSPD1 HSPH1 HTRA2 HTT HUWE1 HYOU1 ID1 ID2 ID3 IFT88 IGHMBP2 IKBIP IKBKB IKBKG IKZF1 IL6ST ILF3 ILK INPP5D INSR INVS IQCB1 IQGAP1 IRAK1 IRF7 IRF8 IRF9 IRS1 ISL2 ITCH ITGB1 ITPR1 ITSN1 ITSN2 JADE1 JAK1 JAK2 JARID2 JDP2 JUN JUP KAT2A KAT2B KAT5 KAT8 KDM1A KDM2B KDM4B KDM4C KEAP1 KHDRBS1 KIF1C KIF23 KIF4A KIF5A KIF5B KIT KLC1 KLF4 KNL1 KPNA1 KPNA2 KPNA6 KPNB1 KRT1 KRT10 KRT14 KRT16 KRT2 KRT5 KRT73 KRT77 KRT8 KSR1 L3MBTL2 LASP1 LCK LDB1 LDB2 LDB3 LDHA LEF1 LEO1 LGALS3 LGALS3BP LHX2 LHX9 LIMS1 LIN54 LIN7C LIPC LMNA LMNB1 LMX1B LPXN LRP1 LRP5 LRP6 LRRC41 LRRK2 LUC7L LUC7L2 LUC7L3 LYN MAD1L1 MAD2L1 MAD2L2 MAFK MAGED1 MAP1LC3A MAP2K1 MAP2K3 MAP2K4 MAP2K7 MAP3K1 MAP3K2 MAP3K5 MAP3K7 MAPK1 MAPK13 MAPK14 MAPK3 MAPK8 MAPK8IP3 MAPK9 MAPKAPK2 MAPT MARCKS MARK2 MARK3 MATR3 MAU2 MAX MBD2 MBD3 MBP MCL1 MCM5 MCM6 MDM2 MDM4 MECP2 MED1 MED16 MED21 MEF2C MEIS1 MEIS2 MELK MEN1 MIB1 MICAL3 MIS12 MITF MIXL1 MKI67 MKS1 MLLT3 MLST8 MMS19 MORF4L1 MPRIP MRPL11 MRPL12 MRPL15 MRPL23 MRPL28 MRPL41 MRPL43 MRPL47 MRPL49 MRPS21 MRPS22 MRPS26 MRPS27 MRPS7 MRPS9 MSX1 MTA1 MTA2 MTA3 MTDH MTF2 MTOR MYB MYBBP1A MYBL2 MYC MYD88 MYH10 MYH9 MYO1E MYO1F MYO5A MYO6 MYOCD MYOD1 MYOG MZT1 NAA10 NACA NACC1 NANOG NAP1L2 NARS1 NBN NBR1 NCK1 NCK2 NCOA1 NCOA2 NCOA3 NCOA6 NCOR1 NCOR2 NCSTN NDC80 NDE1 NDEL1 NDFIP1 NDN NEDD1 NEDD4 NEDD4L NEDD8 NEFL NEK2 NEK9 NEURL2 NEUROD1 NF1 NFE2 NFE2L2 NFKB1 NFKB2 NFKBIA NGFR NGLY1 NHERF1 NIFK NKX2-1 NKX2-5 NONO NOP56 NOTCH1 NOTCH4 NPHP1 NPHP3 NPHP4 NPM1 NR0B1 NR0B2 NR1H3 NR1H4 NR1I3 NR3C1 NR5A1 NRIP1 NSD1 NSD2 NSUN2 NTRK1 NUB1 NUCLEOLIN NUDC NUF2 NUMB NUP107 NUP188 NUP214 NUP62 NUP88 NUP98 NXF1 OAS3 OASL OCLN OGT OLIG2 ORC1 OTX2 PABPC1 PABPC4 PAFAH1B1 PAK1 PARD6A PARK7 PARP1 PATJ PAWR PAX3 PAX6 PBRM1 PBX1 PBX2 PBX3 PBX4 PCBD1 PCBP1 PCGF2 PCGF6 PCM1 PCNA PCP2 PDCD6IP PDIA6 PDS5A PER1 PER2 PER3 PFN1 PFN2 PGK1 PHB2 PHC1 PHC2 PHF20 PHGDH PIAS1 PIAS2 PIAS3 PIAS4 PIK3R1 PIN1 PKD2 PKM PKNOX1 PKNOX2 PLCB1 PLCG1 PLEC PLK1 PML POC1B POLK POLR1A POLR1B POLR2A POLR2B POLR2I PORCN POU2F1 POU5F1 PPARA PPARD PPARG PPARGC1A PPIA PPP1CA PPP1CB PPP1CC PPP1R10 PPP1R12A PPP2CA PPP2CB PPP2R1A PPP2R5A PPP3CA PPP5C PRDM16 PRDX1 PRKAA1 PRKACA PRKACB PRKCA PRKCB PRKCD PRKCE PRKCSH PRKCZ PRKDC PRKN PRMT1 PRMT5 PRNP PRPF8 PSEN1 PSEN2 PSMA2 PSMC3 PSMC5 PSMD1 PSMD2 PSMD4 PTCD3 PTEN PTGES3 PTK2 PTK2B PTPN11 PTPN6 PTPRQ PURA PXN PYGO1 RAB33B RAB3A RAC1 RAC2 RACGAP1 RACK1 RAD21 RAD23B RAF1 RAG1 RAI14 RAN RANBP2 RANGAP1 RARA RARS1 RASD2 RASSF1 RAVER1 RB1 RBBP4 RBBP5 RBBP7 RBCK1 RBM39 RBMX RBPJ RBX1 RCN1 RDX RECQL4 RELA REST RETREG2 REV1 RFC1 RHEB RHEBL1 RHOA RIF1 RIGI RING1 RIPK1 RMI1 RNF11 RNF111 RNF123 RNF14 RNF2 RNF41 RNF7 RNH1 ROR2 RPA1 RPA2 RPGRIP1L RPL10 RPL10A RPL11 RPL12 RPL14 RPL18 RPL18A RPL19 RPL21 RPL22 RPL23 RPL24 RPL27 RPL27A RPL28 RPL3 RPL32 RPL34 RPL35 RPL36A RPL36AL RPL37A RPL4 RPL5 RPL6 RPL7 RPL7A RPL8 RPLP0 RPLP1 RPLP2 RPS11 RPS14 RPS17 RPS2 RPS23 RPS24 RPS25 RPS26 RPS27A RPS27L RPS3 RPS5 RPS6 RPS6KA3 RPS6KB1 RPS9 RPTOR RRAS2 RRBP1 RRP12 RRP1B RSL1D1 RSRC1 RTN4 RUNX1 RUNX1T1 RUNX2 RUVBL1 RUVBL2 RXRA RXRG RYBP RYK SALL1 SALL4 SAP130 SAP18 SASS6 SCMH1 SEC61A1 SERBP1 SERTAD1 SET SETDB1 SF1 SF3A1 SF3B1 SF3B2 SFPQ SFRP1 SFRP2 SGCB SGO2 SGPL1 SH2B2 SH3KBP1 SHARPIN SHC1 SHCBP1 SHH SHOC2 SIAH1 SIAH2 SIN3A SIN3B SIRT1 SIRT2 SIX1 SKIC8 SKIL SKP1 SKP2 SLC1A2 SLC25A3 SLC25A31 SLC25A5 SLC34A1 SMAD1 SMAD2 SMAD3 SMAD4 SMAD5 SMAD6 SMAD7 SMAD9 SMARCA2 SMARCA4 SMARCA5 SMARCB1 SMARCC1 SMARCC2 SMARCD1 SMARCD3 SMARCE1 SMC1A SMC3 SMC6 SMURF1 SMURF2 SNAP25 SNCA SNRPB SNRPD1 SNRPD3 SNU13 SNW1 SOCS1 SOCS2 SOCS3 SOCS6 SOD1 SORBS1 SORBS2 SOS1 SOX10 SOX2 SOX8 SOX9 SP1 SP3 SP7 SPAG5 SPATA24 SPC24 SPECC1 SPI1 SPRY1 SPRY2 SQSTM1 SRC SRF SRP68 SRP72 SRRM1 SRSF1 SRSF3 SRSF6 SRY SSB SSBP1 SSBP2 SSBP3 SSBP4 STAG2 STAM2 STAT1 STAT3 STAT5A STAT5B STK11 STK38 STUB1 STX1A STX7 STXBP1 SUDS3 SUFU SUMO1 SUMO2 SUMO3 SUPT5H SUZ12 SYK SYN1 SYNCRIP SYP TAL1 TARDBP TAX1BP1 TBK1 TBP TBX21 TCF12 TCF3 TCF4 TCP1 TET1 TET2 TFAP2A TFCP2L1 TFDP1 TGFBR1 THRA THRAP3 THRB TIMELESS TIPIN TJP1 TLE1 TLE4 TLE5 TLE6 TLN1 TLR4 TLX3 TMOD3 TMSB4X TNF TNFAIP3 TNFRSF1A TOP2A TOP3A TOX3 TP53 TPM1 TPR TRAF1 TRAF2 TRAF3 TRAF3IP2 TRAF4 TRAF6 TRIM24 TRIM25 TRIM27 TRIM28 TRIM32 TRIM33 TRIM35 TRIM63 TRIM69 TRIM71 TRPS1 TRRAP TSC1 TSG101 TSNAX TTN TUBA1A TUBA1B TUBA4A TUBB TUBB2B TUBB3 TUBB4B TUBG1 TUBGCP2 TUBGCP3 TYR UBA1 UBB UBC UBE2D1 UBE2D3 UBE2E3 UBE2I UBE2L3 UBE2N UBE4B UBP1 UBQLN1 UBTF UCHL1 UHMK1 UHRF1 USP2 USP8 VAMP2 VAV1 VCL VCP VDAC1 VDAC3 VDR VEZF1 VHL VIM VPS11 VPS16 VPS18 VPS35 WAPL WAS WDR1 WDR18 WDR5 WNT1 WNT3A WNT5A WSB1 WWP2 WWTR1 XAB2 XIAP XPO1 XRCC5 XRCC6 YAP1 YBX1 YBX2 YBX3 YES1 YWHAB YWHAE YWHAG YWHAH YWHAQ YWHAZ YY1 ZAP70 ZBTB11 ZBTB16 ZC3HAV1 ZDHHC6 ZFAND2A ZFP42 ZFPM1 ZMYM2 ZNF219 ZNF292 ZW10 ZWINT

Column: pone.0130743.s008.xls-Top_20-Unnamed_10
Genes (1269): ABCE1 ABCF2 ABL1 ACTB ACTC1 ACTG1 ACTL6A ACTN1 ACTN2 ACTN4 ACTR10 ACTR1A ACTR1B ACVR1 ADD1 AGO2 AGRN AHI1 AHNAK AIFM1 AKAP12 AKAP8 AKT1 ALB ALDOA ALX4 ALYREF ANAPC1 ANAPC10 ANAPC13 ANAPC16 ANAPC2 ANAPC4 ANAPC5 ANAPC7 ANP32B ANP32E ANXA2 AP1B1 AP2A1 AP2A2 AP2B1 AP2M1 AP3D1 APC APEX1 APH1A APH1B APP AR ARF3 ARHGAP1 ARHGAP32 ARHGDIA ARHGEF2 ARHGEF6 ARHGEF7 ARID1A ARID1B ASAP1 ASH2L ATAD3A ATF2 ATF4 ATF7IP ATM ATP1A1 ATP5F1A ATP5F1B ATP5F1C ATP6V1A ATXN2 ATXN3 AURKA AURKB AXIN1 AXIN2 BACH1 BAG3 BARX2 BAX BCL10 BCL2 BCL2L1 BCL2L11 BCL7B BCLAF1 BCOR BCR BICDL1 BICDL2 BID BIN1 BIRC2 BIRC3 BLOC1S3 BMAL1 BMI1 BMPR1B BMPR2 BPTF BRCA1 BRD7 BTK BTRC BUB1 BUB1B C1QBP CACYBP CALM1 CALU CAMK2A CAMK2B CAND2 CANX CAPZA1 CAPZA2 CAPZB CARM1 CASP3 CASP7 CASP8 CAV1 CAV3 CBL CBLB CBX1 CBX2 CBX3 CBX4 CBX5 CBX7 CBX8 CCAR1 CCDC15 CCNA1 CCNA2 CCNB1 CCNB1IP1 CCND1 CCND3 CCNE1 CCNG1 CCT2 CCT3 CCT4 CCT5 CCT6A CCT7 CCT8 CD2AP CD40 CDC16 CDC20 CDC23 CDC26 CDC27 CDC37 CDC42 CDC5L CDC73 CDCA5 CDCA8 CDH1 CDH2 CDK1 CDK2 CDK4 CDK6 CDK9 CDKN1A CDKN1B CDKN2A CDX2 CEBPA CEBPB CEBPD CEP152 CEP170 CEP290 CEP350 CEP55 CEP72 CEP76 CERS2 CFLAR CFTR CHCHD3 CHD4 CHD5 CHUK CIITA CISH CIT CITED2 CITED4 CKAP5 CLOCK CLTC CNOT1 CNOT3 COL1A1 COL5A1 COP1 COPA COPS2 COPS3 COPS4 COPS5 COPS6 COPS8 CORO1C CPNE1 CPNE2 CPNE4 CPSF6 CREB1 CREB3L4 CREBBP CRHR2 CRK CRKL CRNKL1 CRY1 CRY2 CRYAB CSDE1 CSF1R CSK CSNK1A1 CSNK1E CSNK2A1 CSNK2A2 CTBP1 CTBP2 CTCF CTNNA1 CTNNB1 CTNND1 CTR9 CTTN CUL1 CUL2 CUL3 CUL4A CUL5 CUL7 CYLD DAB1 DAB2 DAP3 DARS1 DAXX DBP DCTN1 DCTN2 DCTN3 DCTN4 DDB1 DDX1 DDX17 DDX21 DDX39B DDX5 DGKZ DHX15 DHX9 DLG1 DLG3 DLG4 DLL1 DLX1 DLX5 DMAP1 DMD DMRT2 DMRTC2 DNAJA1 DNAJB6 DNM1 DNM2 DNMT1 DNMT3A DNMT3B DNMT3L DOCK2 DOK1 DOK2 DPF2 DPYSL2 DSN1 DSP DTL DVL1 DVL2 DVL3 DYNC1H1 DYNC1I1 DYNLL1 E2F1 E2F6 EDC4 EED EEF1A1 EEF1A2 EEF1B2 EEF1D EEF1G EEF2 EGFR EGR2 EHMT1 EHMT2 EIF2S1 EIF2S2 EIF3A EIF3I EIF3L EIF4A1 EIF4E ELAVL1 ELOB ELOC EMX1 ENAH ENO1 EP300 EP400 EPC1 EPRS1 EPS15 EPS15L1 ERBB2 ERCC3 ERCC8 ERH ESR1 ESRRB EWSR1 EYA1 EZH1 EZH2 FADD FANCD2 FAS FASN FBXO3 FBXO32 FBXW7 FCHO2 FHL2 FLNA FLNB FLOT1 FOLR1 FOS FOXH1 FOXP1 FOXP3 FUS FYN FZR1 GAB1 GAB2 GADD45B GAPDH GATA1 GATA4 GATA6 GATAD2A GATAD2B GFAP GFI1B GIT1 GJA1 GLI1 GLI2 GLI3 GMEB1 GMEB2 GMNN GNAI1 GNAI2 GNAI3 GNAO1 GNB1 GNB2 GNL3 GPS1 GRAP2 GRB10 GRB2 GRIA1 GRIA2 GRIN1 GRIN2A GRIN2B GRIN2C GRIP1 GRK2 GRM1 GSC GSK3A GSK3B GTF2A1 GTF2A1L GTF2B GTF2E1 GTF2E2 GTF3C1 GTPBP4 GZMB H1-1 H1-2 H1-4 H1-5 H2AC20 H2AC25 H2AX H3-3A H4C16 HAND1 HAND2 HAUS1 HAUS3 HAUS4 HAUS6 HAUS8 HCFC1 HDAC1 HDAC10 HDAC2 HDAC3 HDAC4 HDAC5 HDAC6 HDAC7 HDAC9 HELLS HHEX HIF1A HIPK2 HIRA HMGA1 HMGA2 HNF1A HNF4G HNRNPA0 HNRNPA1 HNRNPA2B1 HNRNPAB HNRNPD HNRNPF HNRNPH1 HNRNPH2 HNRNPK HNRNPM HNRNPU HNRNPUL1 HOMER1 HOMER2 HOMER3 HOXA1 HOXA10 HOXA11 HOXA2 HOXA6 HOXA9 HOXB8 HOXC12 HOXC4 HOXD12 HOXD13 HSD17B12 HSP90AA1 HSP90AB1 HSP90B1 HSPA1B HSPA2 HSPA4 HSPA5 HSPA8 HSPA9 HSPB1 HSPD1 HSPH1 HTRA2 HTT HUWE1 HYOU1 IARS1 ID1 ID2 ID3 IGHMBP2 IKBKB IKBKG IKZF1 ILF3 ILK INPP5D INSR INVS IQCB1 IQGAP1 IRAK1 IRF7 IRF8 IRF9 IRS1 ISL2 ITCH ITPR1 ITSN1 ITSN2 JADE1 JAK1 JAK2 JARID2 JDP2 JUN JUP KAT2A KAT2B KAT5 KAT8 KDM1A KDM2B KDM4B KDM4C KEAP1 KHDRBS1 KIF1C KIF23 KIF4A KIF5A KIF5B KIT KLF4 KNL1 KPNA1 KPNA2 KPNA6 KPNB1 KRT1 KRT10 KRT14 KRT16 KRT17 KRT2 KRT5 KRT6A KRT73 KRT76 KRT77 KRT8 KRT9 KSR1 L3MBTL2 LCK LDB1 LDB2 LDB3 LDHA LEF1 LEO1 LGALS3 LGALS3BP LHX9 LIMS1 LIN7C LIPC LMNA LMNB1 LMX1B LPXN LRP1 LRRC41 LRRK2 LUC7L LUC7L2 LUC7L3 LYN MAD1L1 MAD2L1 MAD2L2 MAFK MAP2K1 MAP2K2 MAP2K3 MAP2K4 MAP2K7 MAP3K1 MAP3K5 MAP3K7 MAPK1 MAPK13 MAPK14 MAPK3 MAPK8 MAPK9 MAPKAPK2 MAPT MARCKS MARK2 MARK3 MATR3 MAU2 MAVS MAX MBD2 MBD3 MBP MCL1 MCM5 MDM2 MDM4 MECP2 MED1 MED16 MEF2C MEIS1 MEIS2 MELK MEN1 MGA MIB1 MIS12 MITF MIXL1 MKI67 MKS1 MLLT3 MLST8 MMS19 MORF4L1 MPRIP MRPL11 MRPL12 MRPL15 MRPL22 MRPL23 MRPL28 MRPL41 MRPL43 MRPL47 MRPL49 MRPL58 MRPS21 MRPS22 MRPS26 MRPS27 MRPS7 MRPS9 MSH6 MSX1 MTA1 MTA2 MTA3 MTDH MTF2 MTOR MYB MYBBP1A MYBL2 MYC MYD88 MYH10 MYH9 MYO1E MYO1F MYO5A MYOCD MYOD1 MYOG MZT1 NACA NACC1 NANOG NARS1 NBN NBR1 NCK1 NCK2 NCOA1 NCOA2 NCOA3 NCOA6 NCOR1 NCOR2 NCSTN NDC80 NDE1 NDEL1 NDFIP1 NDN NEDD1 NEDD4 NEDD4L NEFL NEK9 NEURL2 NEUROD1 NF1 NFATC1 NFE2 NFE2L2 NFKB1 NFKB2 NFKBIA NGFR NGLY1 NIFK NKX2-1 NKX2-5 NONO NOP56 NOTCH1 NOTCH4 NPHP1 NPHP3 NPHP4 NPM1 NR0B1 NR0B2 NR1H3 NR1H4 NR1I2 NR1I3 NR3C1 NR5A1 NRIP1 NSD1 NSD2 NSF NSUN2 NTRK1 NUB1 NUCLEOLIN NUDC NUF2 NUMA1 NUMB NUP107 NUP188 NUP214 NUP62 NUP88 NUP98 NXF1 OAS3 OASL OCLN OGT OLIG2 ORC1 OTX2 PABPC1 PABPC4 PABPC5 PAFAH1B1 PAK1 PARD6A PARK7 PARP1 PATJ PAX3 PAX6 PBRM1 PBX1 PBX2 PBX3 PBX4 PCBD1 PCBP1 PCGF2 PCGF6 PCM1 PCNA PCP2 PDCD6IP PDIA6 PDS5A PER1 PER2 PER3 PFN1 PFN2 PGK1 PHB2 PHC1 PHC2 PHC3 PHF20 PHGDH PIAS1 PIAS2 PIAS3 PIAS4 PIK3R1 PIN1 PKD2 PKM PKNOX1 PKNOX2 PLCB1 PLCG1 PLEC PLK1 PLS3 PML POC1B POGZ POLK POLR1A POLR1B POLR2A POLR2B POLR2I POU2F1 POU5F1 PPARA PPARD PPARG PPARGC1A PPIA PPM1A PPP1CA PPP1CB PPP1CC PPP1R10 PPP1R12A PPP2CA PPP2CB PPP2R1A PPP2R5A PPP3CA PPP5C PRDM16 PRDX1 PRKAA1 PRKACA PRKACB PRKAR2B PRKCA PRKCB PRKCD PRKCE PRKCZ PRKDC PRKN PRMT1 PRMT5 PRNP PRPF8 PSEN1 PSEN2 PSMA2 PSMC3 PSMC5 PSMD1 PSMD2 PSMD4 PTCD3 PTEN PTGES3 PTK2 PTK2B PTPN11 PTPN6 PTPRQ PURA PXN PYGO1 RAB3A RAB6B RAC1 RAC2 RACGAP1 RACK1 RAD21 RAD23B RAD50 RAF1 RAG1 RAI14 RAN RANBP2 RANGAP1 RAP2A RARA RARS1 RASD2 RAVER1 RB1 RBBP4 RBBP5 RBBP7 RBCK1 RBM39 RBMX RBPJ RBX1 RCN1 RCN2 RECQL4 RELA REST REV1 RFC1 RFXANK RHEB RHEBL1 RHOA RHOBTB1 RHOD RIF1 RIN1 RING1 RIPK1 RIPK2 RNF11 RNF111 RNF123 RNF14 RNF2 RNF31 RNF41 RNF7 RNH1 RNPS1 RPA1 RPA2 RPGRIP1L RPL10 RPL10A RPL11 RPL12 RPL14 RPL18 RPL18A RPL19 RPL21 RPL22 RPL23 RPL24 RPL27 RPL27A RPL3 RPL32 RPL34 RPL35 RPL36A RPL36AL RPL37A RPL38 RPL4 RPL5 RPL6 RPL7 RPL7A RPL8 RPLP0 RPLP1 RPLP2 RPS11 RPS14 RPS17 RPS2 RPS23 RPS24 RPS25 RPS26 RPS27 RPS27A RPS27L RPS3 RPS3A RPS5 RPS6 RPS6KA3 RPS6KB1 RPS7 RPS9 RPTOR RRAS2 RRBP1 RRP12 RRP1B RSL1D1 RSRC1 RTN4 RUNX1 RUNX2 RUVBL1 RUVBL2 RXRA RXRG RYBP RYK SALL1 SALL4 SAP130 SAP18 SASS6 SATB2 SCMH1 SEC61A1 SERBP1 SERTAD1 SET SETDB1 SF1 SF3A1 SF3B1 SF3B2 SFPQ SGO2 SGPL1 SH2B2 SH3GL2 SH3KBP1 SHARPIN SHC1 SHCBP1 SHOC2 SIAH2 SIN3A SIN3B SIRT1 SIRT2 SIX1 SKIC8 SKIL SKP1 SKP2 SLC1A2 SLC25A12 SLC25A3 SLC25A31 SLC25A5 SMAD1 SMAD2 SMAD3 SMAD4 SMAD5 SMAD6 SMAD7 SMAD9 SMARCA2 SMARCA4 SMARCA5 SMARCB1 SMARCC1 SMARCC2 SMARCD1 SMARCD3 SMARCE1 SMC1A SMC3 SMURF1 SMURF2 SNAP25 SNCA SND1 SNRPB SNRPD1 SNRPD3 SNU13 SNW1 SOCS1 SOCS2 SOCS3 SOCS6 SOD1 SORBS1 SORBS2 SOS1 SOX10 SOX2 SOX8 SOX9 SP1 SP3 SPAG5 SPAG9 SPATA24 SPC24 SPECC1 SPI1 SPRY1 SPRY2 SQSTM1 SRC SRF SRP19 SRP68 SRP72 SRRM1 SRSF1 SRSF3 SRSF6 SRY SSB SSBP1 SSBP2 SSBP3 SSBP4 STAG2 STAM2 STAT1 STAT3 STAT5A STK11 STK38 STUB1 STX1A STXBP1 SUDS3 SUFU SUMO1 SUMO2 SUMO3 SUPT5H SUZ12 SYK SYN1 SYNCRIP SYP TAF15 TAL1 TARDBP TAX1BP1 TBK1 TBP TBX21 TCF12 TCF3 TCF4 TCP1 TET1 TET2 TFAP2A TFCP2L1 TFDP1 TFDP2 TGFBR1 THRA THRAP3 THRB TIMELESS TIPIN TJP1 TLE1 TLE4 TLE5 TLE6 TLR4 TLX3 TMOD3 TMSB4X TNF TNFAIP3 TNFRSF1A TNK2 TOP2A TOX3 TP53 TPI1 TPM1 TPR TRAF1 TRAF2 TRAF3 TRAF3IP2 TRAF6 TRIM24 TRIM25 TRIM27 TRIM28 TRIM32 TRIM33 TRIM35 TRIM63 TRIM69 TRIM71 TRPS1 TRRAP TSC1 TSC22D3 TSG101 TUBA1A TUBA1B TUBA4A TUBB TUBB2B TUBB3 TUBB4B TUBG1 TUBGCP2 TUBGCP3 UBA1 UBA52 UBB UBC UBE2D1 UBE2D3 UBE2I UBE2N UBE4B UBP1 UBQLN1 UBTF UCHL1 UHMK1 UHRF1 USP2 USP8 VAMP2 VAV1 VCL VCP VDAC1 VDAC2 VDAC3 VDR VEZF1 VHL VIM VPS11 VPS16 VPS18 WAPL WAS WDR1 WDR18 WDR5 WSB1 WWP2 WWTR1 XAB2 XIAP XPO1 XRCC5 XRCC6 YAP1 YBX1 YBX2 YBX3 YES1 YWHAB YWHAE YWHAG YWHAH YWHAQ YWHAZ YY1 ZAP70 ZBTB11 ZBTB16 ZC3HAV1 ZCCHC8 ZDHHC6 ZFP42 ZFPM1 ZMYM2 ZNF219 ZNF292 ZWINT

Column: pone.0130743.s008.xls-Top_20-Unnamed_11
Genes (1238): AARS1 ABCD3 ABCE1 ABCF1 ABCF2 ABCF3 ABLIM1 ACACA ACLY ACSL4 ACTB ACTBL2 ACTC1 ACTG1 ACTN1 ACTN4 ACTR10 ACTR1A ACTR2 ACTR3 ADNP AEBP2 AFDN AGK AGO2 AGPAT5 AGRN AHCTF1 AHI1 AHSA1 AIMP1 ALB ALDH18A1 ALYREF ANKFY1 ANLN ANP32B ANP32E ANXA5 ANXA7 AP1G1 AP1M1 AP2A1 AP2A2 AP2B1 AP2M1 AP2S1 AP3B1 AP3D1 APEX1 APRT AQR ARCN1 ARF3 ARF4 ARF6 ARHGAP1 ARHGDIA ARHGEF2 ARID1A ARL1 ARL2 ARL8B ARPC1B ARPC2 ARPC3 ARPC4 ARPC5 ARPC5L AS3MT ASCC3 ASNS ATAD2 ATAD3A ATIC ATP1A1 ATP2A2 ATP5F1A ATP5F1B ATP5F1C ATP5ME ATP5MF ATP5MG ATP5MK ATP5PO ATP6V0A1 ATP6V0C ATP6V0D1 ATP6V1C1 ATP6V1H ATXN10 BAG2 BAG6 BAX BAZ1A BAZ1B BCLAF1 BIRC6 BMI1 BMP2K BOLA2 BOP1 BPNT1 BRAF BRIX1 BUB3 BZW1 CACNB4 CACYBP CALM1 CAND1 CAND2 CAPN1 CAPN2 CAPN6 CAPNS1 CAPZA1 CAPZA2 CAPZB CARM1 CBLB CBR1 CBX3 CBX8 CCAR1 CCT2 CCT3 CCT4 CCT5 CCT6A CCT7 CCT8 CDC42BPB CDC42BPG CDC5L CDIPT CDK1 CDKN2A CEBPZ CEP290 CFL1 CFTR CGN CGNL1 CHCHD3 CHD4 CHD7 CHL1 CHMP1A CHMP2A CKAP4 CKB CLIC1 CLINT1 CLIP1 CLK3 CLTC CNDP2 CNN3 CNOT1 COL4A1 COL4A2 COLGALT1 COMMD3 COPA COPB1 COPB2 COPG1 COPS3 COPS8 COPZ1 CORO1B CORO1C COTL1 COX15 COX6C COXFA4 CPNE6 CPSF1 CPSF2 CPSF3 CPSF4 CPSF6 CRNKL1 CROCC CSDE1 CSE1L CSNK1E CSRP1 CSRP2 CTCF CTNNA1 CTNNB1 CTNND1 CTPS1 CTTN CTU1 CUBN CUL1 CUL2 CUL3 CUL4A CUL4B CUL7 CWC22 CYFIP1 DAB2 DAP3 DAPK1 DARS1 DBN1 DBT DCAF1 DCAF13 DCAKD DCTN1 DCTN5 DDB1 DDOST DDX1 DDX10 DDX17 DDX18 DDX19A DDX21 DDX24 DDX27 DDX39A DDX39B DDX3X DDX41 DDX42 DDX47 DDX5 DDX50 DDX51 DDX52 DDX54 DDX56 DDX6 DERL1 DERL2 DGKZ DHRS7B DHX15 DHX33 DHX36 DHX9 DIDO1 DIMT1 DIS3 DKC1 DLG4 DMRT2 DMXL1 DNAJA1 DNAJB11 DNAJC10 DNM1L DNM2 DNMT1 DNMT3A DNMT3B DNMT3L DOCK2 DRG2 DROSHA DSP DSTN DTYMK DUSP3 DYNC1H1 DYNLL1 EBNA1BP2 EED EEF1A1 EEF1A2 EEF1B2 EEF1D EEF1G EEF2 EFHD2 EFTUD2 EHD1 EHMT2 EIF2S1 EIF2S2 EIF3A EIF3B EIF3C EIF3D EIF3E EIF3F EIF3G EIF3H EIF3I EIF3K EIF3L EIF3M EIF4A1 EIF4A3 EIF4G1 EIF5A EIF5B EIF6 ELAVL1 ELOC ELP1 EMG1 ENO1 ENY2 EPN1 EPN2 EPRS1 EPS15L1 EPS8L2 ERCC3 ERH ERLIN2 ESRRB ETF1 EXOC2 EXOSC10 EXOSC4 EZH1 EZH2 EZR FABP3 FAF1 FANCD2 FAR1 FARSA FARSB FASN FBL FBXO11 FBXO32 FBXO46 FCF1 FERMT2 FIZ1 FKBP10 FKBP1A FLII FLNA FLNB FLOT1 FLOT2 FMNL3 FN1 FOXP3 FRG1 FTO FTSJ3 FUS FXR1 FXR2 FYTTD1 GAK GALK1 GAPDH GAPVD1 GART GAS2L3 GATA4 GDI2 GEMIN7 GET3 GET4 GFPT1 GJA1 GLDC GLIPR2 GLMN GMFB GMPS GNAI2 GNB2 GNL1 GNL3 GNL3L GOLPH3 GPAM GPX4 GRIN1 GRN GSK3B GSN GSTP1 GTF3C1 GTPBP4 H1-2 H1-4 H2AC20 H2BC14 H3-4 HACD2 HADHA HCFC1 HCN3 HDAC1 HDAC2 HDLBP HEATR3 HELLS HERC2 HIGD1A HIP1 HK2 HNRNPA0 HNRNPA1 HNRNPA2B1 HNRNPA3 HNRNPC HNRNPD HNRNPF HNRNPH1 HNRNPH2 HNRNPK HNRNPL HNRNPLL HNRNPM HNRNPU HNRNPUL1 HNRNPUL2 HS1BP3 HSD17B11 HSD17B12 HSD17B4 HSP90AA1 HSP90AB1 HSP90B1 HSPA2 HSPA5 HSPA8 HSPA9 HSPD1 HSPG2 HSPH1 HTT HUWE1 HYOU1 IARS1 IGF2BP1 IGF2BP2 IK ILF2 ILF3 IMMT IMP3 IMP4 IMPA1 IMPDH2 INTS1 INTS3 INTS7 INTS8 INVS IPO4 IPO5 IPO7 IPO9 IQCB1 IQGAP1 ISG20L2 ITSN2 JARID2 KDM1A KDM2B KIF11 KIF17 KIF18B KIF20A KIF20B KIF2C KIF4A KIF5B KIFC1 KNTC1 KPNA1 KPNA2 KPNA4 KPNA6 KPNB1 KRR1 KRT1 KRT10 KRT18 KRT19 KRT8 L3MBTL2 LAMA1 LAMA5 LAMB1 LAMC1 LARS1 LAS1L LBR LGALS1 LGMN LIG1 LIG3 LIMA1 LIMCH1 LIMS1 LIN28A LIPC LMNA LMNB1 LPXN LRPAP1 LRPPRC LRRC40 LRRFIP2 LSM5 LSR LTN1 LUC7L LUC7L2 LUC7L3 LYPLA1 LZTS2 MACF1 MAD1L1 MAD2L1 MAGOH MAK16 MAN1A2 MAP2K1 MAP2K3 MAPK1 MAPK13 MARK2 MATR3 MBD3 MCM2 MCM3 MCM4 MCM5 MCM6 MCM7 MDGA1 MEN1 METAP2 METTL16 MGST3 MKS1 MMS19 MOGS MORC3 MOV10 MPRIP MRE11 MRPL11 MRPL12 MRPL15 MRPL2 MRPL22 MRPL23 MRPL28 MRPL41 MRPL43 MRPL47 MRPL49 MRPL58 MRPS21 MRPS22 MRPS26 MRPS27 MRPS7 MRPS9 MRTO4 MSH2 MSH3 MSH6 MT-ATP8 MT-CO2 MTA1 MTA2 MTA3 MTCH2 MTDH MTF2 MTHFD1 MTHFD1L MTREX MTTP MVP MYADM MYBBP1A MYCBP2 MYEF2 MYH10 MYH11 MYH9 MYL12B MYL3 MYL6 MYO18A MYO19 MYO1B MYO1C MYO1D MYO1E MYO1F MYO5B MYO6 MZT1 NAA15 NAA25 NAA40 NACC1 NANOG NAP1L1 NAPA NARS1 NAT10 NBR1 NCAPD2 NCAPD3 NCBP1 NCKAP1 NCOA5 NDC1 NDST4 NDUFA13 NDUFA6 NDUFA8 NDUFS1 NEDD4 NEK9 NEXN NFE2 NFKB2 NHP2 NIBAN2 NID1 NID2 NIFK NIP7 NIPBL NKRF NOC2L NOC3L NOC4L NOL10 NOL11 NOL6 NOM1 NONO NOP10 NOP14 NOP2 NOP56 NOP58 NPHP1 NPHP4 NPM1 NPM3 NRK NRM NSA2 NSD1 NSD2 NSF NSUN2 NSUN5 NUB1 NUCLEOLIN NUDT16L1 NUMB NUP107 NUP133 NUP155 NUP160 NUP188 NUP214 NUP85 NUP88 NUP93 NVL NXF1 NXN OAS3 OASL OBSCN OGT OLA1 ORC1 ORMDL1 OSTC OTUB1 P4HA1 P4HA2 PABPC1 PABPC4 PABPC5 PABPN1 PAICS PAK2 PALM2AKAP2 PALM3 PARP1 PBRM1 PCBP1 PCBP2 PCGF1 PCGF2 PCGF5 PCGF6 PCM1 PCNA PCNT PDCD11 PDCD6IP PDIA6 PDLIM1 PDLIM7 PDS5A PDS5B PDXDC1 PEG3 PES1 PEX1 PFKL PFN1 PGAM1 PGK1 PHB1 PHB2 PHC1 PHF5A PHGDH PICALM PIGQ PIGR PIK3C2A PIP4K2C PKM PKP4 PLCB1 PLEC PLEKHG3 PLOD1 PLOD2 PLOD3 PLS3 PLXNB2 PMVK PNN PNO1 PNPLA6 POGZ POLD1 POLR2A POLR2B POLR2H POU5F1 PPHLN1 PPIA PPIB PPM1F PPP1CA PPP1CB PPP1CC PPP1R7 PPP1R9B PPP2CB PPP2R1A PPP2R2A PPP2R5C PRDX1 PRDX2 PRDX4 PRKAA1 PRKAG1 PRKDC PRPF19 PRPF6 PRPF8 PRSS2 PRUNE1 PSAT1 PSMA5 PSMC1 PSMC2 PSMC4 PSMD1 PSMD11 PSMD12 PSMD2 PSMD3 PSMD4 PSMD5 PSMD6 PSMG2 PSPC1 PSPH PTBP1 PTCD3 PTGES3 PTK2B PTPN14 PUF60 PWP2 PXDN PYCR2 PZP QPCT RAB11B RAB18 RAB1B RAB2A RAB31 RAB3GAP1 RAB3GAP2 RAB3IL1 RAB5A RAB5C RAC1 RAC2 RACK1 RAD21 RAD23B RAD50 RAI14 RALY RAN RANBP2 RANGAP1 RAP1B RAP2B RARA RARS1 RBBP4 RBBP7 RBM14 RBM19 RBM28 RBM39 RBM5 RBM8A RBMXL1 RCL1 RFC1 RFC4 RFC5 RHEB RHEBL1 RHOC RHOT1 RHPN2 RING1 RNF10 RNF2 RNH1 RNPEP RNPS1 RPF2 RPGRIP1L RPL10 RPL10A RPL11 RPL12 RPL13 RPL13A RPL14 RPL15 RPL17 RPL18 RPL18A RPL19 RPL21 RPL22 RPL22L1 RPL23 RPL23A RPL24 RPL26 RPL27 RPL27A RPL28 RPL3 RPL30 RPL31 RPL32 RPL34 RPL35 RPL35A RPL36 RPL36A RPL36AL RPL37A RPL38 RPL39 RPL4 RPL5 RPL6 RPL7 RPL7A RPL8 RPL9 RPLP0 RPLP1 RPLP2 RPN1 RPN2 RPS10 RPS11 RPS12 RPS13 RPS14 RPS15A RPS16 RPS17 RPS18 RPS2 RPS20 RPS23 RPS24 RPS25 RPS26 RPS27 RPS27A RPS27L RPS3 RPS3A RPS4X RPS5 RPS6 RPS6KA1 RPS6KA4 RPS7 RPS8 RPS9 RPSA RRAS2 RRBP1 RRM1 RRP12 RRP15 RRP1B RRP7A RRP8 RRP9 RRS1 RUNX1 RUVBL1 RUVBL2 RYBP SAFB SAFB2 SALL4 SAMM50 SAR1B SART1 SCFD1 SCYL1 SEC11A SEC22B SEC23A SEC24A SEC31A SEC61A1 SERBP1 SERPINH1 SET SETX SF3A1 SF3B1 SF3B3 SFPQ SFTPD SFXN1 SGPL1 SH3BP4 SHROOM3 SIN3A SIPA1L1 SIRT2 SKP1 SLC16A1 SLC25A10 SLC25A11 SLC25A12 SLC25A13 SLC25A22 SLC25A3 SLC25A31 SLC25A4 SLC25A5 SLC2A1 SLC35G1 SLC75A1 SLTM SMAD2 SMAD3 SMAD4 SMARCA1 SMARCA2 SMARCA4 SMARCA5 SMARCAD1 SMARCC1 SMARCD1 SMC1A SMC2 SMC3 SMC4 SMC5 SMCHD1 SMPD4 SMU1 SMURF1 SNCA SND1 SNRPD1 SNRPD3 SNRPE SNRPF SNRPG SNU13 SNX12 SNX18 SNX2 SNX3 SNX6 SNX7 SNX8 SOAT1 SOD1 SON SOX2 SQSTM1 SRD5A3 SRP19 SRP68 SRP72 SRRM1 SRRT SRSF1 SRSF10 SRSF3 SRSF6 SRSF7 SSB SSR3 SSR4 SSRP1 STAG1 STAG2 STAT3 STK38 STK4 STOM STON2 STS STUB1 STXBP2 SUN1 SUN2 SUPT16H SUPT5H SUPT6H SURF4 SUZ12 SVIL SYMPK SYNCRIP SYNJ1 SZT2 TANC1 TARDBP TARS1 TARS2 TBC1D15 TBC1D17 TBC1D31 TBC1D9B TBCD TBK1 TBL3 TCF3 TCP1 TECR TENT2 TEX10 TFCP2L1 TFIP11 THADA THOC2 THOP1 THRAP3 TIMM17B TIMM23 TIMM50 TJP1 TJP2 TLN1 TMCO1 TMEM11 TMEM14C TMEM33 TMOD3 TMX2 TNPO1 TNPO3 TOM1 TOMM20 TOMM22 TOMM70 TOP1 TP53 TPI1 TPM1 TPM3 TPM4 TPT1 TRA2A TRA2B TRAF6 TRIM25 TRIM28 TRIM35 TRIM63 TRIM71 TRIO TRRAP TSEN15 TTC21B TTC27 TTLL12 TTN TUBA1A TUBA1B TUBA1C TUBB TUBB2B TUBB3 TUBB4B TUBG1 TUBGCP2 TUBGCP3 TUFM TWF2 TXN TXNDC5 TXNL1 U2AF1 U2AF2 UAP1L1 UBA1 UBA2 UBA52 UBA6 UBB UBC UBE2K UBE2M UBE2N UBE2Z UBE3C UBE4B UBQLN1 UBR4 UGGT1 UMPS UNC45A UNC45B UPF1 UQCR10 UQCRC2 UQCRQ URB1 USO1 USP10 USP14 USP21 USP48 USP5 USP9X UTP18 UTP20 UTP6 VAPA VARS1 VAT1 VCP VDAC1 VDAC2 VDAC3 VILL VIM VKORC1 VPS11 VPS13C VPS16 VPS18 VPS25 VPS29 VPS35 VPS39 VPS41 VPS53 WARS1 WDR1 WDR12 WDR18 WDR3 WDR43 WDR46 WTAP XAB2 XIRP2 XPNPEP1 XPO1 XPO4 XPO5 XPO7 XPOT XRCC1 XRN2 YBX1 YBX2 YBX3 YKT6 YLPM1 YWHAB YWHAE YWHAG YWHAZ ZBTB11 ZC3H11A ZC3HAV1 ZFP91 ZFR ZNG1A ZW10
